Gene lists read by software from the paper's tables and supplementary files (Rummagene). Names were converted to human gene symbols, whatever the organism studied; row order is not kept.

Genes (10): ADGRV1, WHRN, CIB2, USH1C, CDH23, PCDH15, MYO7A, USH2A, CLRN1, USH1G
Column: v1.xml-Table_1-USH_Subtype; v1.xml-Table_1-Gene

Paper: PMC6055994
